Gene lists read by software from the paper's tables and supplementary files (Rummagene). Names were converted to human gene symbols, whatever the organism studied; row order is not kept.

Genes (9): SOD2, FA2H, PPP3CA, COQ7, OGFOD1, DPH3, PPT1, NR4A2, MSMO1
Column: research.1119.f1.pdf-1-ATS1

Genes (13): NENF, SLC1A2, DPH2, CIAPIN1, ACO2, DNA2, ELP3, EXO5, VTA1, CHL1, CIAO3, DPH1, CD5
Column: research.1119.f1.pdf-1-ACO1

Genes (7): CYC1, UQCRB, UQCRH, SYCP3, UQCRC2, UQCRQ, UQCR10
Column: research.1119.f1.pdf-3-CYT1

Paper: PMC12868557
